Paper: PMC10147021
Source: Rummagene, which extracts columns of genes from supplementary tables. Genes are given as human symbols even where the study used another organism, and not in the table's order.

Column: ijms-24-07601.nxml--Cytokine
Caption: or AM630 had no effect on any of the cytokine markers measured in DIO (**Table 2**)  Plasma cytokines following AM1241 or AM630 treatment in DIO rats. DIO rats were injected daily with AM1241 (3 mg/kg of body weight, ip), AM630 (0.3.mg/kg of body weight, ip), or vehicle for six weeks. All results are presented as a mean ± SEM from n = 6–9 (AM1241)-, n = 6–9 (AM630)-, and n = 6–9 (vehicle)-treated rats on an HFD in % concentration within range (ng/L) (exception n = 5–7 in G-CSF and GM-CSF)EPOG-CSFGM-CSFGRO/KCIFN-γIL-1αIL-1βIL-2IL-4IL-5IL-6IL-10IL-12p70IL-13IL-17αIL-18MCSFMCP-1MIP-3αRANTESTNF-αVEGF
Genes (12): CCL2, CCL5, CSF1, EPO, IL10, IL13, IL18, IL2, IL4, IL5, IL6, VEGFA
